Paper: PMC3091517
Source: Rummagene, which extracts columns of genes from supplementary tables. Genes are given as human symbols even where the study used another organism, and not in the table's order.

Column: aging-03-192.nxml--Gene
Genes (9): BRAF, KRAS, PIK3CA, TSC1, HRAS, NRAS, AKT2, AKT1, PTEN
